Paper: PMC12130819
Source: Rummagene, which extracts columns of genes from supplementary tables. Genes are given as human symbols even where the study used another organism, and not in the table's order.

Column: pnas.2421258122.sapp.pdf-30-Gene
Genes (13): CYLD, DUSP1, IFIT1, INPP5D, INPPL1, NFKBIA, PIAS1, PIAS3, PIAS4, RNF11, SOCS1, SOCS2, SOCS3
